Source: Rummagene, which extracts columns of genes from supplementary tables. Genes are given as human symbols even where the study used another organism, and not in the table's order.

Genes (22): NDP, TERT, WNT1, ETS2, MCL1, STK11, FNDC3B, BCL2L11, IFNAR1, EPHA4, SNAI2, STAT1, EP300, BBC3, BCLAF1, LDHB, PTEN, NLRP3, ETS1, AKT1, CXCR4, IGFBP7
Column: ijms-22-08346.nxml--Expression
Caption: The role of some microRNAs in virus-positive cancers is outlined below and summarized in **Table 3**  Some of the microRNAs affected by human tumor viruses. See text for detailsDownSTAT1HSSB2HCV DNASMYD3, EZH2TERTWNT1SNAI2PTENIFNAR1MCL1FAS, TERTTLR3, TLR7ND *UpATG7, SQSTM1NDATG7, SQSTM1,LDHBcyclinD, BCL2IGFBP7LKB1PUMABIMNLRP3KDM2FOXO3aBCLAF1Caspase 3Rbl2JaridETS2ETS1CXCR4p300PP1A, PTENEPHA4AKTFNDC3B

Paper: PMC8346956
